Paper: PMC4561518
Gene lists read by software from the paper's tables and supplementary files (Rummagene). Names were converted to human gene symbols, whatever the organism studied; row order is not kept.

Column: fendo-06-00137.nxml--Name
Caption: there are three types of LGRs: type A, type B, and type C (Table **1**)  Ectodomains and ligands of the LGR familyFSHrLH/CGrTSHrLGR4LGR5LGR6RXFP1RXFP2
Genes (8): LHCGR LGR6 LGR5 TSHR RXFP1 RXFP2 FSHR LGR4

Column: fendo-06-00137.nxml--Short_annotated_name
Caption: there are three types of LGRs: type A, type B, and type C (Table **1**)  Ectodomains and ligands of the LGR familyFSHrLH/CGrTSHrLGR4LGR5LGR6RXFP1RXFP2
Genes (5): LGR4 LGR6 RXFP2 LGR5 RXFP1
